Source: Rummagene, which extracts columns of genes from supplementary tables. Genes are given as human symbols even where the study used another organism, and not in the table's order.

Genes (10): FYN, LYN, FRK, DDR1, LCK, TEC, ABL2, BLK, EPHA8, HCK
Column: ijms-21-08823.nxml--Kinase
Caption: of liver cancer patients [227] but it otherwise remains largely unstudied in cancer contexts (**Table 2**)  Summary table of selected kinases in other contextsFRKBLKHCKABL2DDR1LYNEPHA8FYNLCKTEC

Paper: PMC7700673
